Paper: PMC6297801
Gene lists read by software from the paper's tables and supplementary files (Rummagene). Names were converted to human gene symbols, whatever the organism studied; row order is not kept.

Column: fimmu-09-02907.nxml--Subject
Caption: Twenty nine pediatric patients with CD (median age: **1**)  Characteristics of the CD study populationCD1CD2CD3CD4CD5CD6CD7CD8CD9CD10CD11CD12CD13CD14CD15CD16CD17CD18CD19CD20CD21CD22CD23CD24CD25CD26CD27CD28CD29
Genes (21): FCER2, CR2, ANPEP, CD6, CD7, ITGB2, CD19, CD9, CD28, CD22, CD8A, CD5, DPP4, FUT4, CD14, MME, ITGB1, CD27, CD24, CD4, CD2
